Paper: PMC6216430
Source: Rummagene, which extracts columns of genes from supplementary tables. Genes are given as human symbols even where the study used another organism, and not in the table's order.

Column: SCT3-7-792-s001.docx-0-Gene_name
Caption: by proper melting curves. Primers used for amplification are listed in Supporting Information Table **S1**  Table S1. List primer sequences used in qRT‐PCR. Table S2. Antibodies used in this article. Table S3. The expression levels of PDX1, NGN3 and CDX2 in 19d‐induced cells. Table S10. The expression levels of Eomes in 0d to1d‐induced cells  Click here for additional data file
Genes (27): CDX2 GMNN CYP7A1 CYP1A2 PCK2 PDX1 SERPINA1 PROX1 HNF4A MIXL1 ALB HNF1A POU5F1 FOXA2 SOX17 CYP2A6 CEBPA CYP3A4 MGST1 AFP ATF5 KLF4 SOX2 ONECUT1 MYC CYP2C9 G6PC1

Column: SCT3-7-792-s001.docx-1-Antibody_name
Genes (21): CD34 PTPRC NT5E SOX17 SERPINA1 KRT18 AFP ALB CYP3A4 CYP7A1 FOXA2 CD44 PDX1 CYP1A2 PECAM1 KRT19 PCK2 VCAM1 ITGB1 THY1 CDH5
